Paper: PMC10709142
Gene lists read by software from the paper's tables and supplementary files (Rummagene). Names were converted to human gene symbols, whatever the organism studied; row order is not kept.

Column: 41556_2023_1281_MOESM8_ESM.xlsx-Supplementary_Table_7-Gene_Symbol
Caption: Total RNA from control or MAF-overexpressing MCF**7**  TaqMan probes
Genes (13): B2M CEMIP2 FGF18 GAPDH GREB1 JAG1 JAK1 MAF PGR PTHLH SHH SOX9 TGFA

Column: 41556_2023_1281_MOESM2_ESM.xlsx-Supplementary_Table_1-CLUSTER_1_MAF_upregulated
Caption: with E2 for 6 h (Fig. 3a,b, Extended Data Fig. 5a–c and Supplementary Table **1**)  List of differentially expressed genes in each of the defined clusters by RNA-seq
Genes (432): AAK1 ABCA5 ABCC3 ABCG2 ABHD4 ACADVL ACHE ACP6 ACTG2 ADAMTS9 ADARB1 ADGRF4 ADHFE1 ADM2 AHCYL1 AHCYL2 AHR AK4 AKIRIN1 AKR1C1 AKR1C2 AKR1C3 AKR1C4 ALCAM ALDH1A3 ALPK3 ANK3 ANO6 ANXA2 AP1S3 APOD ARFRP1 ARHGEF37 ARRDC4 ARSG ASAH1 ASAP1 ASTN2 ATF3 ATF4 ATP13A4 ATP2A3 ATP8A1 ATP8B2 ATP9A BATF BCAS1 BDKRB2 BHLHE40 BID CACNA1H CAMK2D CAPN13 CAPN5 CAPN8 CAPN9 CCDC120 CCDC83 CCNYL1 CD36 CD46 CD59 CDC50A CDK6 CEACAM1 CEACAM6 CEMIP CEMIP2 CENATAC CERS2 CFAP251 CGNL1 CLCF1 CLIP4 CLMN COBLL1 COG3 COPS7A CPE CPEB2 CPEB4 CREB3L2 CRISPLD2 CSF1 CSRP1 CTNS CTSA CXCL16 CXCR4 CYB5R1 CYP1B1 CYP2J2 DAB2 DAPK1 DAPK2 DDIT3 DDX42 DDX60L DENND11 DICER1 DIPK1A DLG5 DNAAF11 DNAH11 DOCK11 DOCK5 DOCK8 DOP1A DPP7 DPYD DSC2 DTNA DUSP1 DUSP16 DUSP3 DUSP4 DUSP8 EDN1 EIF2AK3 ENGASE ENTPD3 EPAS1 EPB41L2 ERP27 ERRFI1 ETS2 FAM110C FAM174B FAM219A FAT4 FBLIM1 FBXW10 FBXW10B FGF18 FLII FLRT3 FLVCR2 FN1 FNDC3B FOSL1 FOXP1 GABARAPL1 GABBR2 GADD45A GASK1B GCNT4 GJA1 GLDN GNS GOLM1 GOSR2 GPRC5A GPRIN3 GSTA1 H4C8 HCAR1 HCAR2 HELZ HERPUD1 HLA-DQB1 HLA-DRA HLA-DRB1 HLA-DRB5 HMOX1 HOPX HS6ST2 HSPB8 IFFO2 IFNGR1 IFRD1 IGFBP3 IL6R IQSEC2 IRF2BP2 ITGAM ITGB6 ITPR1 IZUMO4 JAG1 JAG2 JDP2 JUN KAT2B KIF1C KLHL2 KLHL4 KLK10 KLK11 KLK6 KRT15 KRT80 KRT81 KRT82 KRT83 KRT86 LAD1 LASP1 LCN2 LHFPL2 LIG4 LIPH LMO7 LPGAT1 MACC1 MAF MAFK MAML2 MANBA MAP1B MAP1LC3B MAP1LC3B2 MAP2K4 MAP3K14 MAP3K8 MAPK4 MBNL3 ME1 MFHAS1 MFSD1 MGLL MICALL1 MID2 MIDEAS MIMS2 MLPH MOB3C MT-CO2 MTCL1 MUC20 MUCL1 MYO18A MYO1B MYO1C MYO1E NABP1 NAMPT NAPB NATD1 NBPF1 NDRG1 NEDD9 NFKB2 NIBAN1 NIPAL2 NKX3-1 NOCT NOL4L NPAS2 NR3C1 NTN4 NUCB2 OPTN OTULINL P4HA2 PACS1 PAPSS2 PARM1 PCDH7 PDCD4 PDE3B PDE8A PDLIM1 PHACTR2 PHF20L1 PIK3C2B PISD PITPNA PLA2G10 PLEKHB2 PLEKHG1 PLEKHM1 PLSCR3 PODXL PPP1R3B PPP2R5B PRICKLE2 PRKCA PRNP PRSS22 PSAP PSCA PSD3 PSG9 PSME4 PTGR1 PTHLH PTP4A1 PTPRE PTPRJ PTPRN2 PTTG1IP RAB10 RAB22A RAB24 RAB32 RAB43 RABEP1 RAI14 RAI2 RAPGEF2 RAPH1 RASD1 RBMS1 RCN1 RDH10 RELB RGL1 RGPD1 RGPD5 RGPD6 RGPD8 RND3 RNF144B RNF19A RNFT1 RPS6KA2 RPS6KL1 S100A16 S100A9 SAMD10 SAMD12 SAMD4A SAMD9 SAT1 SCCPDH SCPEP1 SCRN2 SELENOW SEMA5A SEMA7A SERPINA11 SESN2 SETD7 SFMBT2 SFXN5 SGCG SH3BP4 SHH SHOC2 SIDT2 SIK1 SIRAL2 SLC17A5 SLC31A2 SLC43A2 SLC48A1 SLC5A6 SLC7A11 SLK SMG5 SMIM5 SNCG SNTB1 SPAG1 SPAG9 SPATS2L SPECC1 SPIRE2 SPRR3 SPTLC3 SQSTM1 ST3GAL1 ST3GAL4 STAT3 STAT4 STK40 STN1 STRA6 STS STXBP5 SYTL2 TAB3 TBKBP1 TDRD1 TGFA TGFBI TGFBR2 TIMP3 TLCD2 TLE4 TLR2 TMC4 TMEM131L TMEM184A TMEM59 TMPRSS2 TNFAIP1 TNFAIP3 TNFRSF10B TNFRSF12A TNFSF10 TNFSF15 TOB1 TOM1L2 TOMM34 TP53INP2 TPCN1 TRAF3 TRIB1 TRIM16 TSC22D2 TSC22D3 TSPAN5 TUFT1 TUT7 UBD UBE2QL1 UPK1A UPK2 VCL VEGFA VIL1 VMP1 WDR26 WIPI1 WSB1 WSB2 ZBTB4 ZBTB46 ZC3H12A ZFAND3 ZFP36L2 ZFYVE27 ZMAT3 ZMYND15 ZNF274 ZNF286A ZNF451 ZNF91 ZNFX1 ZSWIM8 ZYX

Column: 41556_2023_1281_MOESM2_ESM.xlsx-Supplementary_Table_1-CLUSTER_2_MAF_downregulated
Caption: with E2 for 6 h (Fig. 3a,b, Extended Data Fig. 5a–c and Supplementary Table **1**)  List of differentially expressed genes in each of the defined clusters by RNA-seq
Genes (464): AAAS ABCD3 ABL1 ACBD7 ACSS3 ADAM2 ADCY1 ADIPOR2 AGR2 AGR3 AHNAK2 AKR7A2 AMIGO2 AMZ1 ANKRD6 ANLN ANP32B ANP32E ANXA6 APBB2 AREG ARF6 ARHGAP11A ARHGAP11B ARHGAP24 ARHGDIG ARHGEF39 ARL6IP1 ARL6IP6 ASF1B ASPM ASS1 ATP8B1 AURKA B3GALNT1 BAHCC1 BANF1 BCL2 BCL2L12 BIRC5 BLM BMERB1 BMI1 BTC BUB1 BUB1B C18orf54 C4orf46 CALR CAPS CARHSP1 CBX5 CC2D2A CCN5 CCNA2 CCNB1 CCNB2 CCP110 CD99 CDC20 CDC25C CDCA2 CDCA3 CDCA5 CDCA8 CDK1 CDK14 CDK2AP2 CDKN1B CDKN2C CDKN3 CDON CDT1 CENPA CENPE CENPF CENPH CENPI CENPK CENPM CENPN CEP128 CERS4 CHAF1A CHST8 CIP2A CIT CKAP2 CKAP2L CKMT1A CKMT1B CLIC3 CLIC4 CLSTN2 CNTRL COL12A1 COMMD4 COQ2 COX8A CRABP1 CTDSPL2 CTSV CXCL12 DARS2 DBF4 DCK DCLRE1B DCPH1 DDX23 DDX39A DEGS1 DEGS2 DENND6A DEPDC1 DEPDC1B DEPTOR DESI2 DHTKD1 DKK2 DLGAP5 DMD DMTN DNA2 DNMT1 DNMT3B DPP4 DPY30 DPYSL2 DSCAM DTYMK ECT2 EFHD1 EHD2 ELOVL5 EMP2 ESPL1 ESR1 EYA2 FAABTP FAM234B FANCC FANCD2 FANCG FAR2 FDFT1 FDPS FECH FOXM1 FSD1 FUS FUZ FYB2 FZD1 G2E3 GABRP GALC GAS2L3 GFRA1 GINS4 GLCE GM2A GPD2 GPER1 GPR65 GPSM2 GTSE1 H1-0 H1-10 H2AJ H2AZ1 H2AZ2 HAUS4 HDHD5 HEBP1 HELLS HENMT1 HEY2 HINT1 HIP1 HIRIP3 HJURP HMCN1 HMGB1 HMGB2 HMGB3 HMGCR HMGN2 HMMR HNRNPA1 HNRNPA1L2 HNRNPM HNRNPUL1 HSDL2 HSPA2 IARS2 IFITM1 IFITM2 IFITM3 IFNAR2 IGSF1 INCENP IRS2 ISCA2 ITGB3BP ITM2A ITPK1 JADE1 KATNAL1 KCNJ8 KCNK2 KDM1A KHSRP KIF11 KIF14 KIF15 KIF20A KIF22 KIF23 KIF26A KIF2C KIF4A KIF4B KIFC1 KNL1 KNSTRN KYNU L2HGDH LBR LDOC1 LGALS1 LIG1 LMNB1 LMNB2 LOXL3 LPCAT1 LRFN5 LSM3 LSM7 MAGED2 MALRD1 MAN1A1 MAP2K6 MARCKS MCM2 MECOM MEGF9 MELK MESP1 MET METTL4 MFAP2 MGP MIS18A MIS18BP1 MITF MKX MMAB MMGT1 MMP16 MPHOSPH9 MPP2 MRE11 MRPS27 MSMB MVK MXD3 MYB MYBL2 MYL6B MYORG MZT1 MZT2A NABP2 NCAM2 NCAPD2 NCAPG NCAPG2 NCAPH NDC1 NDC80 NDUFB6 NDUFS3 NEDD1 NEFH NEIL3 NEK2 NES NEURL1B NFIC NNT NPY1R NRM NSD2 NUCKS1 NUDT1 NUDT15 NUDT21 NUF2 NUP93 NUSAP1 NXPH3 OIP5 OLFML2A OSBPL10 PABPC4L PALM PBK PC PCBD2 PCDH10 PCDH17 PCDH19 PCLAF PDIA4 PGAP1 PHF19 PHF6 PHGDH PKMYT1 PLA2G3 PLCH1 PLEKHS1 PLK1 PLK4 PLP2 PLXDC2 PMP22 POLR2L PPP1CB PPP2R5E PRC1 PRCP PREX1 PRR11 PSIP1 PSRC1 PTBP1 PTBP3 PTGER4 PTMA PTTG1 RACGAP1 RAD21 RAMP3 RASA3 RASSF8 RBMX RBMXL1 REEP4 RFC3 RFC4 RIPPLY3 RMI1 RMI2 RNASEH2A RNF150 RNF26 RPA3 RPLP2 RPS29 RRM1 RTN4RL1 RUMY1 RUMY2 RUMY4 SACK1D SALL2 SCAI SCD SCIN SCNN1B SDHA SEMA3D SERPINA1 SGO1 SGO2 SGPP1 SHMT1 SKA2 SKA3 SKP2 SLC16A3 SLC25A40 SLC25A6 SLC38A1 SLC4A10 SLC6A14 SLC7A8 SLF1 SLITRK6 SMARCB1 SMC2 SMC4 SMIM14 SMTNL2 SNRPA SNX10 SOX3 SPAG5 SPANXA1 SPANXA2 SPANXC SPANXD SPAST SPATA7 SPC24 SPC25 SPDL1 SPIN4 SREBF1 SRP9 SSRP1 STIL STMN1 STYX TACC3 TAF6 TAGLN2 TDP1 TEAD4 TET1 TET2 TFAP4 THRA TIMELESS TIPE1 TJP3 TK1 TMEM14A TMEM160 TMEM164 TMPO TMT1A TNNT1 TOP1MT TOP2A TOPBP1 TPBG TPX2 TRAF3IP2 TRAIP TRIM28 TRIM59 TRIM9 TRIP13 TRMT5 TSN TSPAN13 TTK UBE2C UBTF UGCG UGDH VASH1 WDFY4 WDHD1 XTBD1 YBX2 YWHAQ ZIC3 ZMYND8 ZNF618 ZNF695 ZWILCH

Column: 41556_2023_1281_MOESM2_ESM.xlsx-Supplementary_Table_1-CLUSTER_3_E2_upregulated
Caption: with E2 for 6 h (Fig. 3a,b, Extended Data Fig. 5a–c and Supplementary Table **1**)  List of differentially expressed genes in each of the defined clusters by RNA-seq
Genes (488): AATF ABCE1 ABHD2 ACTN4 ADAMTS9 ADAMTSL5 ADCY9 ADORA1 AEN AGR3 AHSA1 AK2 AKAP1 ALDH1B1 AMD1 AMMECR1 AMZ1 ANKH ANKRD13B ANKRD18B ANKRD2 ANKRD29 AREG ARF6 ARL3 ARMC6 ARMCX6 ARSJ ASB13 ATP11A AXIN1 BEND3 BIRC3 BMP6 BOP1 BRIX1 BYSL C12orf60 C1QTNF6 C1orf226 C5AR2 C6orf132 C6orf141 CA12 CA2 CADM1 CALCR CAND1 CAP2 CARNMT1 CASTOR1 CCDC110 CCDC117 CCDC86 CCDC88C CCND1 CCNP CD44 CDC14A CDH1 CDH26 CELSR2 CEMIP2 CHCHD4 CHD9 CHDH CHEK2 CHML CHST10 CHST8 CHSY1 CISH CITED4 CLUH CNKSR3 COA7 COL12A1 CSK CSTPP1 CTPS1 CTR9 CTSD CUEDC1 CXCL12 CYCS CYP26B1 DDAH1 DDHD1 DDX10 DDX20 DDX21 DDX31 DDX55 DEPTOR DESI1 DFFA DGKZ DHX34 DHX37 DIRAS2 DKC1 DLG5 DNAJA1 DNAJB6 DNAJC12 DNMBP DOK7 DPH2 DPM2 DPY19L1 DSCAM DTL DYNLT3 E2F6 ECE1 ECE2 EEIG1 EGR3 EIF3B EIF3J EIF5B ELF1 EMP2 ENDOD1 ENTR1 ENTREP1 EPS15L1 ESF1 FABP5 FAM222A FARP1 FARSB FAXDC2 FGF18 FJX1 FKBP4 FKBP5 FLAD1 FLNB FMN1 FOS FOXC1 FOXK2 FREM2 FRK FUT4 GADD45B GALNT4 GAR1 GART GASK1B GEM GEMIN5 GGA2 GINS3 GJB3 GNA14 GNL3L GPATCH4 GPD1L GPR68 GREB1 GSC GTPBP4 HCK HDAC11 HEG1 HEY2 HIF1A HPDL HR HS3ST3A1 HS3ST3B1 HSPA4 HSPA8 HSPB8 HSPH1 IDH3A IFITM10 IFRD1 IGFBP4 IL17RB IL6ST INKA2 IPO4 IRS2 IRX2 ISG20L2 ISOC1 ITGA2 JADE2 JAK1 JAK2 KAT6B KCNK5 KCNK6 KIF21A KIT KLF10 KLF4 KRT19 KRT9 LAMA3 LARGE1 LINGO1 LMBR1 LMX1B LONRF2 LPCAT1 LRIG1 LRP4 LRRFIP2 LYAR MACF1 MAK16 MAMLD1 MANEAL MAP4K3 MAP4K5 MAP6D1 MAPT MARS2 MAT2A MBOAT1 MEIS1 METTL1 MGAT3 MGAT5 MGP MICAL2 MICB MITF MOCOS MREG MSTO1 MTFP1 MXD1 MYB MYBBP1A MYBL1 MYC MYEOV MYOF MYPN NAB2 NAF1 NARS2 NAT10 NAV2 NBPF1 NBPF4 NBPF6 NFIC NHERF1 NIFK NMRK1 NOL6 NOLC1 NOP14 NOP16 NOP2 NOP56 NOP58 NOS1AP NPY1R NRIP1 NT5DC3 NTN1 NUCLEOLIN NUP35 NXNL2 NXPH3 OGFOD1 OLFM1 OPN3 OSGIN1 OSMR OSTF1 OTUD6B P2RX5 PABPC4L PCYOX1L PDCD11 PDCL3 PDLIM2 PDZK1 PES1 PEX11A PGR PHLDA1 PIM1 PIP4K2A PITPNC1 PKIB PKP3 PLAC1 PLAT PLD6 PLOD2 PMAIP1 PMM2 PNO1 PNP POC1B PODXL POGK POLR1A POLR1B PPAT PPIF PPM1K PPP2R2A PPP2R5A PPRC1 PRELID2 PRMT6 PRSS23 PRTG PTGER3 PTPRE PTPRH PUM3 PUS1 PUS7 PWP2 QSOX2 QTRT2 RAB17 RAB31 RAB37 RABEP1 RABEPK RAI14 RAP1A RAPGEFL1 RARA RBBP8 RBM24 RCL1 RERG RET RGS22 RHOD RIOK1 RLN2 RNF150 RPF2 RPP40 RRP12 RRP15 RRP9 RRS1 RUBCNL RUSC2 SAMD15 SCNN1B SCNN1G SDK2 SEH1L SEMA3B SEPTIN5 SEPTIN9 SERPINA5 SFXN2 SGK1 SGK3 SH3RF2 SHH SIAH2 SLC12A8 SLC16A1 SLC16A6 SLC17A9 SLC19A2 SLC1A1 SLC1A2 SLC1A4 SLC1A5 SLC22A15 SLC22A5 SLC24A3 SLC25A17 SLC25A19 SLC25A24 SLC26A2 SLC27A4 SLC29A1 SLC2A8 SLC37A3 SLC38A12 SLC38A2 SLC3A2 SLC47A1 SLC7A5 SLITRK4 SLX9 SMOX SMTNL2 SNAPC1 SNX24 SOX3 SPOCK1 SRFBP1 SRM SRSF1 SRSF10 SRSF7 STC1 STC2 STK17A SULT2B1 SUSD4 SVIL SYBU SYT10 SYTL4 SYTL5 TAF4B TARDBP TASOR2 TBKBP1 TCOF1 TET2 TEX2 TFAP2C TFAP4 TFRC TGFA TGM2 THBS1 THSD4 TIFA TIMM8A TIMM9 TINCR TIPARP TMED8 TMEM120B TMEM164 TMEM201 TMEM229B TMEM64 TMPRSS3 TPBG TPD52L1 TPM1 TRAF3 TRIM47 TRMT1 TRMT61A TRNT1 TRPC6 TSEN2 TST TWNK UGCG UGDH UGT2B15 UGT2B17 ULK1 URB2 USP31 USP36 UTP14A UTP20 UTP4 VXN WDR12 WDR3 WDR43 WDR46 WDR74 WDR77 WFS1 WWC1 XBP1 YARS1 YTHDF1 ZDHHC22 ZFP36 ZFYVE21 ZNF239 ZNF488 ZNF516 ZNF552 ZNF703 ZNRF1 ZNRF3

Column: 41556_2023_1281_MOESM2_ESM.xlsx-Supplementary_Table_1-CLUSTER_4_E2_downregulated
Caption: with E2 for 6 h (Fig. 3a,b, Extended Data Fig. 5a–c and Supplementary Table **1**)  List of differentially expressed genes in each of the defined clusters by RNA-seq
Genes (367): ABCC5 ABCD1 ACER2 ACOXL ACP3 ACSL1 ACSL3 ACSS3 ADAM10 ADGRF4 AFAP1 AFF2 AHRR AKTIP ALAD ALDH1A3 ANK3 ANKMY2 ANKRD33B ANKRD50 ARHGAP12 ARHGAP35 ARHGAP5 ARNT ARPIN ATP13A4 ATP8A1 ATP9A B3GALT4 B3GNT5 BACH1 BBC3 BCAS1 BCL2L1 BCL9L BIK BLNK BMF BMP7 BRPF3 BTG2 C2CD2 C3orf70 CA5B CAB39 CAB39L CABLES1 CACFD1 CAMK2G CARD14 CBX6 CCDC120 CCDC154 CCDC68 CCNG2 CD55 CDC50A CDK6 CDKL5 CDYL2 CERK CFAP206 CFL2 CGN CHD6 CLDN9 CLIP1 CLIP4 CLMN CLN3 CMYA5 COBLL1 COLEC10 CRACDL CREB3L2 CREBRF CRYBG1 CRYBG2 CSRNP1 CTDSP2 CTNND2 CYP1A1 CYP1B1 CYRIA DAB2 DBP DENND11 DENND4C DMRTA1 DOCK11 DRAM1 DRD1 DYRK2 EDC3 EFEMP1 EFNA1 EFNB2 ELF5 ENC1 ENPP1 EPB41L5 EPHB3 EPN3 EPOR EPS8 ERBB2 ERBB3 ERMAP ESRP1 ESYT2 FAM107B FAM110C FAM171B FAM174B FAM20C FBXL18 FBXL3 FHIP2A FLRT3 FNBP1 FOXN3 FURIN FUT9 FZD2 FZD5 GAB1 GAREM1 GAS2L1 GATA6 GLDN GLTP GRAMD1A GRB14 GRB7 GRHL3 GTF2IRD1 H6PD HBP1 HCAR2 HCAR3 HCFC2 HDAC5 HDHD3 HELZ2 HEXIM1 HILPDA HIVEP2 HS6ST3 ID1 ID2 ID3 IDH1 IGDCC3 IGFBP3 IGFBP5 IKZF2 IL1R1 INPP4A INSR IQSEC2 IRF2BPL ITGB4 JUNB KDM4A KHNYN KIAA0513 KIFC3 KITLG KLF5 KLHDC8B KLHL28 KYNU LATS2 LGALS8 LIMA1 LIN7A LIPH LMO7 LRATD1 LRP11 LRRC1 LSM14A LYPD3 LYPD6B MAB21L4 MAL2 MARCKS MCCC1 MEGF8 MIOS MISP MKNK2 MMD MMP11 MPZL2 MPZL3 MSX2 MTA3 MUC20 MYCL MYH14 N4BP3 NCOA2 NCOA3 NCOA7 NDST1 NEBL NECTIN4 NEDD4L NFATC4 NFRKB NHSL3 NOTCH3 NPHP3 NR3C1 NRBP1 NUAK1 NUMA1 NYNRIN OCLN ORAI3 OSGIN2 OSR2 P2RY6 PARP8 PCDH1 PCDH10 PCDH7 PDP1 PGM5 PHACTR2 PHF1 PIAS3 PIK3C2B PIK3R3 PKP2 PLEKHA2 PLEKHA5 PLEKHF2 PLEKHM3 PLXNB2 PNRC1 POF1B POMT1 PPL PPP1R37 PRKCH PRPS1 PRSS8 PSCA PSD3 PTGER4 PTPN12 PTPN13 PTPRF PTPRJ PTPRU PUS10 RAB20 RAB27B RAB3D RAB9A RABGAP1 RARG RBBP8NL RBL2 RIPK4 RIT1 RND1 RND3 RNF144B RNF224 RNF43 RUNDC3B S1PR3 SACK1A SACK1B SALL4 SBK1 SCCPDH SEMA3E SEMA6C SERINC5 SERPINB1 SGSM1 SH2D4A SH3BP4 SH3RF1 SH3TC2 SLC11A2 SLC17A5 SLC20A2 SLC31A2 SLC44A2 SLIT2 SLITRK6 SMIM5 SOCS2 SOWAHB SOX13 SOX2 SP6 SPIRE2 SPRING1 SQSTM1 SRGAP3 SSH3 ST8SIA4 STON1 SUOX SYDE2 TACC1 TACSTD2 TAOK3 TBC1D8 TBL1XR1 TC2N TEAD3 TGFB2 TGFB3 TGM1 TJP2 TLE1 TMBIM1 TMEM135 TMEM150C TMEM45B TMPRSS13 TMPRSS2 TMTC2 TNFRSF11B TNFSF10 TNRC18 TOB2 TOM1L2 TP53INP1 TP53INP2 TPST1 TRAFD1 TRAM2 TRERF1 TRIM24 TRIM56 TRIQK TSC22D1 TSPAN9 TTC7B TUFT1 UBA5 UFL1 USP30 USP43 VAT1L VIPR1 VPS37C VPS54 VTCN1 WNT7B YPEL3 ZBTB42 ZDHHC7 ZFYVE26 ZNF217 ZNF467 ZNF704 ZNF750 ZNF836

Column: 41556_2023_1281_MOESM2_ESM.xlsx-Supplementary_Table_1-CLUSTER_5_MAF_and_E2_upregulated
Caption: with E2 for 6 h (Fig. 3a,b, Extended Data Fig. 5a–c and Supplementary Table **1**)  List of differentially expressed genes in each of the defined clusters by RNA-seq
Genes (131): A4GALT ABAT ACOX2 ADAMTS9 AJAP1 AK4 AKAP1 ANKH ASAH2 ASAH2B BIRC3 BMP3 C1QTNF6 CALCR CAPN8 CCNP CDIP1 CEMIP2 CHORDC1 CUEDC1 DCDC2 DENND5B DLG5 DNAJB6 DOCK1 DUSP16 EEIG1 ELAPOR1 EN2 EPB41L1 FAXDC2 FGF18 FHL2 FNDC3B FOXD4L5 GAB2 GASK1B GEM HS3ST5 HSPB8 ICOSLG IFRD1 IL17D IL17RB IL6ST ISM1 ITPR1 JAG1 JAK1 KLHL29 KLK10 KRT15 L3HYPDH LAMC2 LIF LTO1 MCCC2 MLPH MYBBP1A MYOF NADK NBPF1 NDUFAF4 NOL6 NPR1 NR4A3 NSMF NTRK2 OSGIN1 P4HA2 PAPSS2 PARM1 PDCD4 PHLDA1 PISD PITX1 PLCD3 PODXL POLR3C PPARGC1A PPM1K PSME4 PTHLH PTP4A1 PTP4A2 PTPRE PTRH2 PVR QSOX1 RAB3IL1 RABEP1 RAI14 RASGRP1 RET RFTN1 RUBCNL SEPTIN9 SHH SLC16A6 SLC17A9 SLC35F6 SOX8 SOX9 SPATS2L SPHK1 SPNS2 STEAP3 STS STUM TBC1D10A TBKBP1 TGFA TLR2 TMPRSS3 TNIK TOMM34 TPM1 TRAF3 TRAF3IP3 TRNP1 TRPC6 TXLNB UBE2G2 ULK1 USP31 USP35 USP36 ZCCHC24 ZNF239 ZNF354A ZNF799

Column: 41556_2023_1281_MOESM2_ESM.xlsx-Supplementary_Table_1-CLUSTER_6_MAF_and_E2_downregulated
Caption: with E2 for 6 h (Fig. 3a,b, Extended Data Fig. 5a–c and Supplementary Table **1**)  List of differentially expressed genes in each of the defined clusters by RNA-seq
Genes (111): ABL1 ACBD7 ACSS3 ADGRV1 AHNAK ALDH6A1 ANKRD36C APOBEC3F APOBR BBS9 C20orf204 CACHD1 CAPG CAPS CDC25C CDH3 CDK2AP2 CDKN2D CEP112 CEP15 CERS4 CLSTN2 CLTCL1 CMYA5 COL9A2 CPAMD8 CRYBG1 DDB2 DLX4 DMTN DNMT3B DOK4 EFEMP1 EFHD1 ESR1 FECH FIRRM FKBP9 FRMD4B FZD2 GAS2L1 GLCE GLYCTK GM2A H1-0 HACL2 HEY1 HNMT IFI27 IGSF9 INPP5J ITGA7 KCNJ13 KCNJ3 KCNJ8 KCNK2 KCNMB4 KLHDC9 KYNU LGALS3BP LRP1 MALRD1 MAP2K6 MARCKS MXD3 MYLK3 MYORG NAALADL2 NCAM2 NEURL1B NFATC4 NIPSNAP2 NYNRIN OTUD3 PALM PARP10 PCDH10 PCDH17 PDCL PI15 PITPNM3 PKP1 PLIN2 PTGER4 RASSF5 RNF213 S1PR3 SACK1B SALL2 SCIN SEMA3D SEMA3F SHISA9 SLC16A14 SLITRK6 SMIM14 SRGAP2 ST8SIA4 SYCE1L TBL1XR1 TMEM14A TMEM168 TMT1A TTC7B USP49 VANGL1 ZMYND8 ZNF362 ZNF432 ZNF444 ZNF750

Column: 41556_2023_1281_MOESM24_ESM.xlsx-Hoja1-Unnamed_30
Caption: **Source data**  Statistical source data
Genes (11): BMF CEMIP2 FGF18 GREB1 JAG1 JAK1 NFATC4 PTHLH SOX9 SPANXA1 TGFA

Column: 41556_2023_1281_MOESM13_ESM.xlsx-Hoja1-Unnamed_0
Caption: **Source data**  Statistical source data
Genes (13): BMF CCND1 CEMIP2 FGF18 GREB1 JAG1 JAK1 NFATC4 PGR PTHLH SHH SPANXA1 TGFA

Column: 41556_2023_1281_MOESM13_ESM.xlsx-Hoja1-Unnamed_38
Caption: **Source data**  Statistical source data
Genes (7): CEMIP2 FGF18 JAG1 JAK1 PTHLH SHH TGFA
